Paper: PMC3818233
Gene lists read by software from the paper's tables and supplementary files (Rummagene). Names were converted to human gene symbols, whatever the organism studied; row order is not kept.

Column: pone.0079565.nxml--Unnamed_0
Caption: instructions (mirVana m/miRNA isolation kit, Ambion, USA). The primers used were synthesized by Sigma (**Table 1**)  Primer sequencesCCL8CXCL10FOXP3HIF1αHPRTIFNαIFNβIL-17AIL-17FIL-23p19IL-6Muc5acROR-yTRV16/1BSTAT3STAT6TNF-αVEGF
Genes (11): STAT6 CXCL10 STAT3 VEGFA FOXP3 HPRT1 IL6 IL17F IL23A CCL8 IL17A
